Source: Rummagene, which extracts columns of genes from supplementary tables. Genes are given as human symbols even where the study used another organism, and not in the table's order.

Genes (1939): A2ML1 A4GALT AACS AADAT AAMP AARS1 ABAT ABCA1 ABCA2 ABCA7 ABCC10 ABHD2 ABHD8 ABL1 ABRAXAS2 ACACA ACAD10 ACAD8 ACADVL ACAP1 ACBD4 ACER2 ACO1 ACOT11 ACOT2 ACOT8 ACOXL ACSS3 ACTB ACTG2 ACTN4 ACTR1A ACTR5 ACVR1B ADAM22 ADAMTS12 ADAMTS16 ADAMTS8 ADAP1 ADAT1 ADAT3 ADCY1 ADCY6 ADCY9 ADH5 ADNP ADORA2B ADSS1 AFP AGAP5 AGMAT AHCYL1 AHDC1 AHNAK AIG1 AJM1 AJUBA AK4 AKAP11 AKAP12 AKAP5 AKAP7 AKAP8 AKIRIN1 AKT1 AKT3 ALAS1 ALDH16A1 ALDH5A1 ALG10 ALG3 ALG6 ALKBH3 ALMS1 ALPK2 AMMECR1L AMN1 AMOTL1 ANAPC16 ANKFY1 ANKRD10 ANKRD36 ANKRD39 ANKRD54 ANKRD9 ANO8 ANP32A ANXA1 ANXA3 AP1G1 AP1S1 AP2S1 APLP1 APLP2 AQR ARAP3 ARF1 ARF3 ARF4 ARFIP1 ARFRP1 ARHGAP22 ARHGAP35 ARHGAP39 ARHGAP42 ARHGAP9 ARHGDIB ARHGEF4 ARHGEF40 ARID3B ARL3 ARL4C ARL8B ARMC1 ARMH4 ARPC2 ARPC5L ARSB ASAP1 ASAP3 ASB6 ASB8 ASCC1 ASGR1 ASS1 ASXL1 ATAD1 ATE1 ATOSA ATOX1 ATP13A3 ATP1A2 ATP2B1 ATP5F1D ATP5MC1 ATP5PD ATP6V0B ATP6V1B2 ATP6V1C1 ATP6V1F ATP6V1G1 ATP8B2 ATRIP ATXN1L ATXN2L ATXN7 ATXN7L3 AUNIP AURKB AXIN1 AXIN2 AZIN1 B3GALNT1 B3GALT1 B3GNT7 B3GNT9 B4GALNT3 B4GALT2 B4GALT4 BABAM1 BAD BAG3 BAG5 BBC3 BBS5 BCAR1 BCAS4 BCL11A BCL2L11 BCL2L2 BCL2L2-PABPN1 BCL9L BCR BDH1 BDNF BEND7 BID BIK BIN1 BLOC1S1 BLOC1S2 BLTP3B BLVRB BMP7 BNIP3L BPHL BRAP BRAT1 BRD4 BRD7 BRME1 BSCL2 BSDC1 BTAF1 BTBD2 BTBD3 BTG2 C11orf96 C12orf60 C13orf42 C14orf93 C18orf32 C19orf47 C19orf53 C1QTNF6 C1orf216 C1orf35 C20orf96 C22orf39 C3 C4orf33 C6orf132 C6orf141 C8orf82 CACNA2D2 CACNG7 CADPS CADPS2 CALCOCO2 CALHM6 CALU CAMK2N2 CAMKK2 CAMSAP3 CANX CARD8 CARHSP1 CASP3 CASP8AP2 CASP9 CBR4 CBX1 CBX3 CBX5 CC2D1A CC2D2A CCDC106 CCDC112 CCDC136 CCDC14 CCDC18 CCDC24 CCDC28A CCDC28B CCDC32 CCDC50 CCDC51 CCDC74B CCDC77 CCM2L CCND2 CCNG2 CCNI CCNJL CCNL1 CCPG1 CCT6B CCT7 CCZ1 CD200 CD2AP CD2BP2 CD63 CD9 CDC16 CDC34 CDC42BPA CDC42EP1 CDC45 CDC50A CDH1 CDH24 CDH3 CDK14 CDK2 CDK5RAP3 CDK9 CDKAL1 CDKN1C CDR2L CDS1 CEBPB CEBPD CEBPZ CECR2 CELF1 CENPA CENPL CENPM CENPQ CENPV CEP135 CEP15 CEP170B CEP55 CERS6 CFAP95 CFDP1 CGAS CGNL1 CGRRF1 CHAF1A CHD3 CHD4 CHD6 CHD8 CHEK1 CHLSN CHPF CHRM3 CHRNA9 CHST14 CHST15 CHST6 CHST8 CIC CILK1 CILP2 CIRBP CITED2 CKAP4 CKB CKS1B CLASP1 CLCN2 CLCN7 CLDN1 CLDN10 CLDN12 CLDN6 CLGN CLIC4 CLK3 CLK4 CLP1 CLUH CNOT10 CNOT11 CNOT4 COA4 COA8 COBL COG2 COIL COL12A1 COL14A1 COL16A1 COL18A1 COL23A1 COL2A1 COL5A1 COL5A2 COL6A3 COMMD4 COMMD9 COMTD1 COPS8 COPZ1 CORO1B COX19 COX20 COX7A2 COX7C COX8A COXFA4 CPD CPS1 CPT2 CRABP2 CRACD CRADD CRAT CREB3 CRIPTO CRY2 CRYM CRYZL1 CSAD CSKMT CSNK1A1 CSNK1E CSTF3 CTBP2 CTCF CTNND1 CTSC CTSK CUEDC2 CWC22 CWF19L1 CXCL1 CXCL12 CXCL2 CXCL3 CXCL5 CXCL6 CXXC5 CYB561D2 CYB5A CYB5D1 CYB5R3 CYB5R5 CYBA CYCS CYLD CYP2U1 CYP4V2 CYTH2 CZIB DAB2IP DARS2 DAZAP1 DBF4 DBN1 DCLK1 DCTN1 DCTN4 DCTPP1 DDA1 DDIT3 DDIT4 DDOST DDT DDTL DDX19A DDX19B DDX23 DDX54 DEAF1 DECR2 DEDD2 DELE1 DENND6A DEPDC1B DERL3 DGKA DGKH DGUOK DHDDS DHRS3 DHX15 DHX29 DHX8 DIAPH3 DIDO1 DLG4 DLGAP1 DLGAP3 DMKN DMXL1 DNAAF2 DNAAF4 DNAJA2 DNAJB12 DNAJB6 DNAJC12 DNAJC16 DNAJC25 DNAJC4 DNAJC5 DNAJC6 DNAL1 DNM1L DNMT3A DNTTIP2 DOCK4 DOCK5 DOK3 DOLK DPCD DPH2 DPM1 DPM2 DPPA2 DPPA4 DPYSL4 DRAM1 DRG1 DSE DSTYK DTNA DTWD2 DUSP14 DUSP6 DVL2 DYM E2F2 E2F3 E2F4 ECE2 ECEL1 ECI2 ECPAS EDEM1 EDF1 EDN1 EDNRB EEF1D EEF1G EEIG1 EFCAB7 EFR3A EFS EGLN1 EGR1 EI24 EIF2AK4 EIF3E EIF3I EIF3K EIF3L EIF4E EIF4G1 EIF5A ELAVL2 ELF1 ELF2 ELK4 ELMO1 ELMO3 ELOVL7 EMILIN2 EML2 EMP3 ENDOV ENSA ENY2 EP300 EPB41L1 EPHA2 EPHB4 EPN1 EPS8L2 ERBB2 ERCC3 ERF ERG28 ERGIC1 ERGIC2 ERI3 ESPL1 ESPN ESRRA ETAA1 ETF1 ETFA ETFB ETNK2 ETV1 ETV4 EXOC1 EXOC7 EXOC8 EXOSC2 EXT1 EZH1 EZR F11R FABP6 FADS1 FADS2 FADS3 FAHD2B FAIM FAM114A1 FAM124A FAM131A FAM133B FAM149A FAM168A FAM171B FAM174B FAM174C FAM193A FAM193B FAM50B FANCE FAR2 FARP2 FASN FAT1 FAT3 FBLIM1 FBLN1 FBP1 FBRS FBXL15 FBXL18 FBXL5 FBXL7 FBXO10 FBXO17 FBXO27 FBXO41 FBXO45 FBXO9 FBXW5 FCHSD1 FEN1 FES FEZ1 FGD4 FGF2 FGFBP3 FGFR2 FGFR4 FGFRL1 FHIP1A FHOD1 FIGN FIGNL1 FILIP1 FIZ1 FKBP11 FKBP2 FLAD1 FLNB FLNC FLT1 FLT4 FLVCR1 FLVCR2 FMO4 FNBP4 FNDC8 FOXD3 FOXH1 FOXI3 FOXO1 FOXO3 FREM2 FSAF1 FSCN1 FSD1 FUBP3 FURIN FUT1 FUT4 FXYD6 FZD7 G3BP1 GAB2 GABRA5 GABRB3 GABRP GAL GAL3ST1 GALNT1 GALNT10 GALNT4 GAMT GAN GAPDHS GAPVD1 GARIN1B GATAD2A GATD1 GBA2 GCAT GCLM GDF11 GDF15 GDF3 GDPD5 GFUS GID8 GIGYF1 GINM1 GINS2 GJC3 GLB1L2 GLB1L3 GLDC GLI1 GLI2 GLIPR1 GLS GMEB1 GMEB2 GMFB GNA12 GNA14 GNAL GNG10 GNG3 GNPAT GNPDA1 GNPTAB GNPTG GOLGA1 GOLPH3 GOLPH3L GOLT1A GORAB GOSR1 GOT2 GPATCH11 GPATCH2L GPC6 GPHN GPLD1 GPR137 GPR176 GPR87 GPRASP2 GPS2 GPT2 GPX4 GRAMD1B GRB10 GRID2 GRIN2D GRK6 GRM4 GRSF1 GSDME GSE1 GSK3A GSTA4 GSTO1 GSTO2 GSTP1 GSTT1 GSTZ1 GTF2A1 GTPBP3 GUCA1A GULP1 H1-0 H3-3A HAPSTR1 HAUS3 HAUS4 HAX1 HCFC1R1 HCN4 HCST HDAC1 HDAC2 HDAC5 HDDC3 HEATR5B HELZ2 HES1 HES3 HEXIM2 HEY2 HID1 HIPK3 HIVEP1 HIVEP2 HK1 HLCS HMGN2 HMOX1 HNRNPA1 HNRNPA1L2 HNRNPA2B1 HNRNPAB HNRNPC HNRNPF HNRNPH1 HOMEZ HPS1 HRC HROB HS3ST2 HS3ST5 HSD17B4 HSPA2 HSPA5 HSPB8 HTATIP2 HTR7 IBTK ICMT ID3 IDO1 IER2 IER5 IFFO1 IFI30 IFIT5 IFNLR1 IFRD1 IFT56 IGDCC3 IGF2BP1 IGLON5 IGSF21 IGSF8 IL17RA IL17RD IL32 IL34 IL6R IMP3 IMP4 INF2 ING4 INHBE INPP5A INPP5F INPP5J INPP5K INPPL1 IPO4 IPO5 IQCC IQGAP2 IRF1 IRF2 IRF7 IRS1 IRX2 ISG20L2 ISYNA1 ITGA1 ITGA2 ITGA4 ITGA5 ITGA7 ITGB3BP ITLN2 ITSN1 ITSN2 IWS1 JAK1 JAKMIP2 JMJD4 JMY KARS1 KAT8 KBTBD4 KCNF1 KCNG1 KCNK1 KCTD1 KCTD11 KCTD15 KCTD2 KCTD3 KCTD6 KDELR1 KDM4C KHDC1 KIAA0040 KIAA0930 KIAA1671 KIAA2013 KIF1A KIF20B KIF26A KIF2C KIF3B KIFC2 KIRREL2 KLC1 KLF12 KLF16 KLF5 KLHDC10 KLHL20 KLHL5 KLKB1 KMT2D KMT2E KPNB1 KRR1 KRTCAP2 L1TD1 L3MBTL2 LAD1 LANCL1 LARP1 LAT LCK LDB2 LDLR LETM1 LFNG LIF LIG3 LIME1 LIN37 LIN7A LIN9 LIPG LMBR1L LMNB1 LMO3 LMO7 LMTK3 LOC728743 LPIN2 LPL LRCH3 LRFN4 LRIG1 LRP10 LRP8 LRR1 LRRC14 LRRC8A LRRC8B LRTOMT LSM6 LTBP1 LTBP4 LTBR LY6E LYNX1 LZTS1 M6PR MAB21L4 MAFK MAGOH MALT1 MAML1 MAN2C1 MAP10 MAP2 MAP2K6 MAP3K12 MAP3K2 MAPK8IP1 MARCHF5 MARCKS MARCKSL1 MARK2 MARVELD3 MATCAP1 MBOAT1 MBP MCAM MCF2L2 MCL1 MCM10 MCM5 MCOLN1 MCU MDFI MDH1 MDN1 MDP1 MED12L MED18 MED19 MEF2B MEF2D MEGF8 MELK MEPCE METAP1 METTL17 METTL22 METTL25B METTL3 MFGE8 MFSD6 MGA MGAT1 MGAT2 MGAT4B MGAT4C MGAT5 MICAL3 MIDN MIEN1 MIER2 MIF MKNK2 MKRN1 MLLT10 MMP14 MMP15 MMP16 MMP17 MMP25 MNAT1 MOCS3 MORC2 MPND MPV17L2 MPZL1 MRAP2 MRAS MRI1 MRPL19 MRPL23 MRPL28 MRPL34 MRPL37 MRPL40 MRPL42 MRPL48 MRPL52 MRPL55 MRPS31 MRPS5 MRS2 MSL2 MTCH2 MTFP1 MTFR1 MTFR1L MTHFD1 MTMR12 MTO1 MTREX MVD MXI1 MYADM MYC MYCBP2 MYCN MYL9 MYLK MYO1E MYOF MYOZ1 MYOZ3 MYSM1 MZT2B N4BP2L2 NAA15 NAA38 NAA40 NAB1 NAB2 NACC1 NAGLU NALF1 NAPB NARS2 NAT9 NAV1 NAV2 NBEA NCOA1 NCOA2 NCOA7 NDRG2 NDUFA13 NDUFAF2 NDUFAF7 NDUFC1 NDUFS3 NDUFS7 NEURL4 NFAT5 NFE2L1 NFKB2 NFKBID NFRKB NGLY1 NHERF1 NHP2 NHSL1 NHSL3 NKAIN1 NKD1 NLE1 NLGN4X NLN NME4 NOL11 NOL3 NOL9 NOP2 NOTCH1 NPEPPS NPIPB5 NPPB NPR2 NPRL2 NQO2 NR2C2AP NR2F6 NR3C1 NR5A2 NRP2 NRROS NRSN2 NSD1 NSMCE4A NTMT1 NUAK1 NUAK2 NUCKS1 NUCLEOLIN NUDCD1 NUDT22 NUDT4 NUMA1 NUP188 NUP205 NUP50 NYAP1 OAZ2 OBSL1 OCEL1 ODF2L OLFM1 OPA3 OPTN ORMDL2 OSBPL3 OSBPL6 OSBPL7 OSBPL9 OTUB1 OTUD3 OXA1L P2RX4 PAAF1 PABIR1 PABPN1 PACSIN2 PAFAH1B3 PALLD PAM PAN3 PANK1 PANK4 PAPLN PAPSS2 PAQR7 PARP16 PATZ1 PAXIP1 PAXX PCBP2 PCCA PCCB PCDH1 PCDHGC3 PDE6D PDE7A PDGFB PDLIM1 PDLIM7 PDS5B PDZD8 PEBP1 PEDS1 PELO PEX11G PEX16 PEX26 PFAS PFKFB4 PFKM PFKP PGAP3 PGAP6 PGGT1B PGM1 PHACTR2 PHC1 PHC2 PHF14 PHF19 PHF21B PHF3 PHF5A PHKG2 PHLDA1 PHLPP2 PHPT1 PHYH PHYHD1 PHYKPL PIF1 PIGL PIGM PIGP PIH1D1 PIK3R1 PIK3R3 PIM1 PINK1 PIP5KL1 PKD2 PKMYT1 PKNOX1 PKP4 PLA2G3 PLA2G7 PLAU PLBD1 PLBD2 PLCB3 PLCD3 PLD3 PLEKHB1 PLEKHG4 PLEKHG4B PLEKHG5 PLEKHG6 PLEKHM2 PLEKHO2 PLK3 PLK4 PLOD1 PLOD3 PLSCR1 PLXNB1 PMAIP1 PMEL PMM2 PNKD PNMA1 PNMA2 PNMT PNPLA6 POC1A POC1B PODXL POLDIP3 POLE2 POLE4 POLL POLR2E POLR2K POLR3B POMGNT1 POMT2 POP7 PPARD PPFIA3 PPIL1 PPIL4 PPM1B PPM1F PPM1L PPM1N PPP1R12C PPP1R14B PPP1R16A PPP1R35 PPP1R3C PPP1R9A PPP2R3A PPP6R1 PRADC1 PRC1 PRDM4 PREX1 PRICKLE1 PRKACB PRKAG1 PRKD3 PRKX PRMT3 PRMT5 PRP4K PRPF18 PRR13 PRR7 PRRC2B PRSS8 PRX PRXL2A PRXL2B PSEN1 PSENEN PSMB5 PSMB7 PSMC3 PSMD14 PSMD2 PSMD5 PSMD6 PSMD9 PTAR1 PTEN PTER PTGR1 PTMA PTP4A3 PTPDC1 PTPN18 PTPN9 PTPRCAP PTRH1 PTTG1 PUM1 PWP1 PWWP2A PXDN PXN PYCR3 PYGM PYGO2 QRSL1 R3HDM2 RAB11FIP3 RAB11FIP5 RAB12 RAB17 RAB2B RAB36 RAB38 RAB3A RAB42 RAB5B RAB6A RABEP2 RAD18 RAD50 RAD51D RAD54L RAN RANBP17 RANGAP1 RAP1GAP2 RAP2A RAP2B RAPGEF1 RAPGEF2 RAPGEF5 RARG RARRES2 RASA2 RASA3 RASGEF1A RASGRF2 RASGRP2 RASIP1 RBCK1 RBM19 RBM22 RBM23 RBM28 RBMS1 RBPJ RBPMS2 RBX1 RC3H1 RCAN3 RCC2 RCCD1 RCE1 RCN1 RCN2 RCOR1 RCOR2 RECQL4 REEP2 REEP3 REPIN1 RESF1 RETREG3 RETSAT REXO1 REXO2 RFC1 RFC3 RFC5 RFFL RFXANK RGL4 RGS10 RGS12 RGS2 RHBDD1 RHEB RHEBL1 RHOB RHOBTB2 RHOF RHOH RILP RIMKLB RIN1 RIPK1 RMND1 RMND5B RND1 RNF14 RNF144B RNF145 RNF149 RNF168 RNF175 RNF185 RNF19A RNF215 RNF216 RNF217 RNF220 RNF26 RNF38 RNF40 RNF44 ROR1 RORA RORB RPAP1 RPL10A RPL11 RPL17 RPL22 RPL35 RPL35A RPL36AL RPLP0 RPN1 RPS15 RPS26 RPS29 RPS6KA1 RPS6KB1 RPS6KB2 RPS8 RPTOR RPUSD2 RRP15 RSL24D1 RSPH3 RTEL1 RTKN RTN2 RTN4IP1 RTN4RL2 RUFY1 RUFY3 RWDD1 S100A11 S100PBP SACK1F SACM1L SAE1 SALL1 SALL2 SAMD15 SAMD4A SAR1B SARNP SATB1 SCAND1 SCAPER SCGB3A2 SCHIP1 SCLT1 SCNN1A SCOC SCYL1 SDE2 SEC14L2 SEC14L4 SEC24A SEC24D SEL1L SEL1L3 SEMA4C SEMA6B SENP1 SEPHS1 SERHL2 SERPINB1 SERPINB6 SERPINB9 SERPINE1 SERPING1 SERPINH1 SERTAD1 SERTAD3 SESN3 SETD1B SF1 SFRP2 SFT2D3 SFXN2 SFXN5 SGMS2 SGSM2 SGTB SH2B1 SH2D3A SH2D3C SH3BGRL3 SH3BP2 SH3D19 SH3GL1 SHC1 SHISA5 SHISAL2B SHKBP1 SIN3A SIPA1L1 SIPA1L2 SIRAL2 SIRT1 SIVA1 SIX4 SLAIN1 SLC12A9 SLC16A12 SLC16A5 SLC17A9 SLC18A2 SLC1A3 SLC1A5 SLC22A17 SLC22A23 SLC25A15 SLC25A40 SLC2A1 SLC2A11 SLC2A4RG SLC30A5 SLC33A2 SLC35F1 SLC35F6 SLC37A1 SLC38A12 SLC38A9 SLC39A10 SLC41A1 SLC43A1 SLC43A2 SLC43A3 SLC45A3 SLC45A4 SLC4A3 SLC4A5 SLC4A7 SLC61A1 SLC67A1 SLC6A6 SLC6A9 SLC7A5 SLC7A7 SLC8B1 SLMAP SLU7 SMAD1 SMAD3 SMARCA4 SMARCB1 SMC5 SMIM12 SMIM20 SMIM3 SMPD4 SMS SMTN SMUG1 SMYD2 SMYD5 SNAI3 SNAP47 SNAPC5 SNF8 SNTG2 SNUPN SNX11 SNX21 SNX33 SOCS2 SORBS1 SOX11 SOX12 SOX13 SP3 SPARC SPART SPEN SPG21 SPIN1 SPINDOC SPP1 SPR SPRED1 SPRTN SPRY1 SPRY2 SPRY4 SPRYD3 SPRYD7 SPTBN1 SQSTM1 SRC SRCAP SRD5A3 SRPK2 SRRT SSBP4 ST14 ST3GAL2 ST6GALNAC4 STAMBP STAP2 STAT6 STC1 STK11 STK11IP STK17B STK32C STMN1 STMN3 STOM STON2 STRA6 STT3A STX10 STX2 STX6 SULT1A1 SUOX SUPT16H SUPV3L1 SWAP70 SYCE1L SYTL1 TAC3 TADA2A TAF12 TALDO1 TANGO6 TANK TARBP2 TARS2 TBC1D10A TBC1D10B TBC1D19 TBC1D20 TBC1D22B TBC1D9B TBKBP1 TCEA1 TCF7L2 TCFL5 TDRD3 TEAD3 TEAD4 TEF TENM3 TENT5B TERF1 TERF2IP TET3 TFAP4 TFCP2L1 TFRC TGIF1 TGOLN2 THOC6 THOC7 THY1 THYN1 TIAL1 TIGD4 TIGD5 TIMM10 TJAP1 TLE3 TLN1 TM9SF1 TM9SF4 TMA7 TMBIM1 TMCC2 TMED5 TMED8 TMEM115 TMEM120B TMEM132B TMEM140 TMEM143 TMEM147 TMEM154 TMEM160 TMEM161A TMEM167A TMEM168 TMEM170A TMEM18 TMEM184B TMEM186 TMEM198 TMEM208 TMEM209 TMEM222 TMEM231 TMEM234 TMEM250 TMEM253 TMEM258 TMEM53 TMEM80 TMPRSS13 TMPRSS3 TMT1B TMTC1 TMUB2 TMX2 TNFRSF12A TNFRSF1A TNFRSF25 TNFSF11 TNIP2 TNK1 TNNC2 TNNI3 TNNT1 TNNT2 TNRC18 TNRC6C TOB2 TOM1 TOMM5 TOR2A TOX TOX4 TPBG TPCN1 TPD52L1 TPD52L2 TPGS1 TRAF2 TRAM1 TRIB3 TRIM13 TRIM2 TRIM36 TRIM4 TRIM41 TRIM46 TRIM52 TRIM71 TRIM8 TRIO TRIP10 TRIP6 TRMT1 TRMT61A TRNP1 TROAP TRPM3 TRPM4 TRPT1 TSC22D4 TSHZ3 TSLP TSNARE1 TSNAX TSPAN14 TSPAN15 TSPAN18 TSPAN3 TSPAN5 TSPYL1 TSPYL4 TSR1 TSR3 TSTD1 TTBK2 TTC1 TTC19 TTC3 TTC39A TTC4 TTC9 TTC9C TTLL1 TTLL5 TTLL7 TTYH3 TUBA1A TUBA1B TUBA1C TUBB6 TUBD1 TUBG1 TUBG2 TUFM TULP4 TXLNA TYRO3 U2AF1L4 U2AF2 UBB UBE2D2 UBE2G1 UBE2I UBE2L6 UBE2Z UBLCP1 UBR5 UBTF UBXN1 UCP2 UFSP1 UGP2 UHRF2 UNC13A UNC45A UNKL UQCC4 USB1 USF1 USHBP1 USP18 USP28 USP54 USP7 USP8 VANGL2 VASH2 VASN VASP VCAN VDAC2 VEGFA VEGFB VEPH1 VGF VIL1 VKORC1 VMA22 VPS33B VPS54 VSIG10 VWA8 WBP11 WBP4 WDPCP WDR19 WDR33 WDR36 WDR5 WDR53 WDR54 WDR72 WDR73 WEE1 WLS WRAP73 WRNIP1 WSB2 WSCD1 WWC1 XBP1 XRCC4 XTBD1 YARS1 YARS2 YBX2 YIF1A YIPF2 YJEFN3 YWHAZ ZBTB1 ZBTB17 ZBTB18 ZBTB2 ZBTB25 ZBTB3 ZBTB37 ZBTB38 ZBTB39 ZBTB44 ZBTB46 ZBTB7B ZBTB8B ZC3H18 ZC3H4 ZC3HC1 ZDHHC13 ZDHHC22 ZDHHC5 ZFAT ZFP62 ZFP64 ZFTA ZFTRAF1 ZGPAT ZHX2 ZIC2 ZIC5 ZMIZ1 ZMYND8 ZNF114 ZNF2 ZNF212 ZNF219 ZNF239 ZNF274 ZNF277 ZNF281 ZNF282 ZNF318 ZNF319 ZNF32 ZNF329 ZNF346 ZNF358 ZNF398 ZNF425 ZNF48 ZNF483 ZNF485 ZNF514 ZNF526 ZNF532 ZNF544 ZNF557 ZNF577 ZNF579 ZNF581 ZNF606 ZNF609 ZNF613 ZNF623 ZNF629 ZNF644 ZNF649 ZNF689 ZNF706 ZNF717 ZNF740 ZNF775 ZNF783 ZNF784 ZNF786 ZNF827 ZNF830 ZNG1F ZNRF3 ZRANB1 ZSCAN18 ZSCAN2 ZSWIM3 ZSWIM4 ZSWIM7 ZW10
Column: media-2.xlsx-6hrs_E-P-IN-Gene

Genes (1892): A4GALT AACS AADAT AAMP AARS1 ABAT ABCA1 ABCC10 ABHD16B ABHD2 ABHD8 ABL1 ABRAXAS2 ACACA ACAD8 ACADVL ACAP1 ACBD4 ACIN1 ACO1 ACOT7 ACOT8 ACOXL ACSS3 ACTB ACTG2 ACTN1 ACTN4 ACTR1A ACTR5 ACVR1B ADAM15 ADAM22 ADAMTS12 ADAMTS16 ADAMTS8 ADAP1 ADAT1 ADCY1 ADCY5 ADCY6 ADCY9 ADH5 ADNP ADORA2B AFAP1 AFG3L2 AFP AGMAT AHCYL1 AHDC1 AHI1 AHNAK AIG1 AJUBA AK4 AKAP12 AKAP5 AKAP7 AKAP8 AKIP1 AKIRIN1 AKT1 AKT3 ALAS1 ALDH16A1 ALG6 ALKBH3 ALMS1 AMMECR1L AMN1 ANAPC15 ANK1 ANKFY1 ANKRD1 ANKRD10 ANKRD36 ANKRD39 ANKRD46 ANKRD54 ANKRD9 ANKS6 ANO8 ANP32A ANXA1 ANXA2 ANXA3 AP1G1 AP1S1 AP2S1 APBA2 APLP2 AQR ARAP3 ARF1 ARFIP1 ARFRP1 ARHGAP22 ARHGAP35 ARHGAP39 ARHGAP42 ARHGAP9 ARHGEF10 ARHGEF40 ARID3B ARL3 ARL4C ARL8B ARPC2 ARPC5L ARSB ASAP1 ASAP3 ASB6 ASB8 ASGR1 ASPSCR1 ASS1 ASXL1 ATAD1 ATE1 ATOX1 ATP1A2 ATP2B1 ATP5F1D ATP5MC1 ATP5PD ATP6V0B ATP6V1B2 ATP6V1C1 ATP6V1F ATP6V1G1 ATP8B2 ATRIP ATXN1L ATXN2L ATXN7 ATXN7L3 AUNIP AURKB AXIN1 AXIN2 B3GALT1 B3GAT1 B3GNT7 B4GALT2 B4GALT4 BABAM1 BAD BAG3 BAG5 BBC3 BBS12 BBS5 BCAS4 BCL2L11 BCL2L2 BCL2L2-PABPN1 BCL9L BCR BDH1 BEND7 BHLHE40 BIK BIN1 BLOC1S1 BLOC1S2 BLTP3B BLVRB BMP7 BNIP3L BPHL BRAT1 BRD4 BRD7 BRMS1 BSCL2 BSDC1 BSG BTBD2 BTBD3 C11orf96 C12orf60 C14orf119 C14orf93 C18orf32 C19orf47 C1orf216 C1orf35 C22orf39 C6orf132 C6orf89 C8orf82 CABLES2 CACNA2D2 CACNB3 CACNG7 CADPS CALHM6 CALN1 CALU CAMK2N2 CAMKK2 CAMSAP3 CAND1 CANX CAPN1 CARD10 CARD8 CARHSP1 CASP3 CASP8AP2 CASP9 CBR4 CBX1 CBX5 CC2D1A CC2D2A CCDC112 CCDC127 CCDC136 CCDC14 CCDC24 CCDC28A CCDC28B CCDC32 CCDC50 CCDC51 CCDC59 CCM2L CCNI CCNJL CCNL1 CCPG1 CCT7 CD200 CD2AP CD2BP2 CD63 CD9 CDC16 CDC34 CDC42BPA CDC42EP1 CDC45 CDC50A CDC50B CDH1 CDH24 CDH3 CDK14 CDK2 CDK5RAP3 CDK9 CDKAL1 CDKN1C CDR2L CDS1 CEBPB CEBPD CEBPZ CECR2 CELF1 CENPA CENPL CENPM CENPQ CENPV CEP135 CEP15 CEP170B CEP55 CEP70 CERS6 CFAP95 CFDP1 CGNL1 CGRRF1 CHAF1A CHCHD10 CHD4 CHD6 CHD7 CHD8 CHEK1 CHPF CHRM3 CHST14 CHST15 CHST6 CHST8 CIC CILK1 CIRBP CKAP4 CKB CKS1B CLASP1 CLCN2 CLDN1 CLDN12 CLDN6 CLIC4 CLK3 CLK4 CLMB CLN8 CLP1 CLSPN CLSTN1 CLUH CNIH2 CNOT10 CNOT11 CNOT4 CNTNAP1 COA4 COA8 COBL COG2 COG4 COIL COL12A1 COL14A1 COL16A1 COL18A1 COL2A1 COL5A2 COMMD4 COMMD9 COMTD1 COPZ1 CORO1B COX19 COX20 COX7A2 COX7C COX8A COXFA4 CPD CPS1 CPT2 CRABP2 CRACD CRAT CREB3 CREB5 CREG1 CRIP3 CRIPTO CRYM CRYZL1 CSAD CSKMT CSNK1A1 CSNK1E CSTF3 CTBP2 CTDSP1 CTNND1 CTSC CTU2 CUEDC2 CWC22 CWF19L1 CXCL1 CXCL12 CXCL3 CXCL5 CXCL6 CXXC5 CYB561D2 CYB5A CYB5D1 CYB5R3 CYB5R5 CYBA CYCS CYP4V2 CYTH2 CZIB DAB2IP DAGLA DARS2 DAZAP1 DBF4 DBN1 DCLK1 DCTN1 DCTN2 DCTN4 DCTPP1 DDA1 DDIT3 DDIT4 DDOST DDT DDTL DDX19A DDX19B DDX23 DDX54 DEAF1 DECR2 DEDD2 DELE1 DENND2B DENND6A DEPDC1B DERL3 DGUOK DHDDS DHRS3 DHX15 DHX8 DIAPH3 DLG4 DLGAP3 DMKN DMXL1 DNAAF2 DNAAF4 DNAJB12 DNAJB6 DNAJC16 DNAJC25 DNAJC4 DNAJC5 DNAJC6 DNAL1 DNM1L DNMT3A DNTTIP2 DOCK4 DOCK5 DOLK DOLPP1 DPCD DPH2 DPM1 DPM2 DPPA2 DPPA4 DPYSL4 DRG1 DSE DSTYK DTNA DTWD2 DUS1L DUSP14 DUSP16 DUSP6 DYM E2F2 E2F3 E2F4 ECE2 ECI2 ECPAS EDEM1 EDF1 EDNRB EEF1B2 EEF1D EEF1G EEIG1 EFHD2 EFNA2 EFR3A EFS EGLN1 EGR1 EI24 EIF2AK4 EIF3E EIF3I EIF3L EIF4B EIF4E EIF4G1 EIF5A ELAVL2 ELF1 ELF2 ELK4 ELMO1 ELMO3 ELMOD3 ELOVL4 ELOVL7 EML2 EMP3 ENDOV ENSA ENY2 EP300 EPB41L1 EPHA2 EPHB4 EPS15 EPS8L2 ERBB2 ERCC3 ERF ERG28 ERGIC1 ERGIC2 ERI3 ESPL1 ESRRA ESYT3 ETAA1 ETF1 ETFA ETFB ETNK2 ETV1 ETV4 ETV5 EXOC1 EXOC7 EXOC8 EXOSC2 EXT1 EZH1 EZR F11R FABP6 FADS1 FADS2 FADS3 FAF2 FAHD2B FAIM FAM114A1 FAM131A FAM168A FAM174C FAM185A FAM193A FAM53B FANCE FAR2 FASN FAT1 FAT3 FBLIM1 FBLN1 FBN2 FBP1 FBXL15 FBXL18 FBXL7 FBXO17 FBXO27 FBXO41 FBXO45 FBXO9 FBXW5 FCHSD1 FEN1 FES FEZ1 FEZF1 FGD4 FGF2 FGFR2 FGFR3 FGFR4 FHIP1A FHOD1 FIGN FIGNL1 FIGNL2 FIS1 FIZ1 FKBP11 FKBP1B FKBP2 FLAD1 FLNB FLNC FLT1 FLT4 FLVCR1 FLVCR2 FNBP4 FOXD3 FOXH1 FOXI3 FOXJ1 FOXL2 FOXO1 FOXO3 FREM2 FSAF1 FSCN1 FSD1 FUBP3 FURIN FUT1 FXYD6 FZD7 G3BP1 GABRB3 GADD45G GAL GALNT10 GALNT12 GALNT7 GAMT GAN GAPDHS GAPVD1 GARIN1B GATAD2A GATD1 GBA2 GCAT GCFC2 GCLM GDF11 GDF15 GDPD5 GET4 GFUS GIGYF1 GINM1 GINS2 GINS3 GLB1L2 GLB1L3 GLDC GLI1 GLI2 GLS GMEB1 GMEB2 GMFB GNA12 GNA14 GNAL GNAZ GNG10 GNG3 GNPAT GNPDA1 GNPTAB GNPTG GOLGA1 GOLPH3 GOLPH3L GOLT1A GORAB GOSR1 GPATCH11 GPATCH2L GPC6 GPLD1 GPR137 GPR176 GPR27 GPRIN1 GPS2 GPX4 GRAMD1B GRID2 GRIP1 GRK6 GRM4 GRWD1 GSE1 GSK3A GSTA4 GSTO1 GSTO2 GSTT1 GSTZ1 GTF2A1 GTPBP3 GUCA1A GULP1 GYG1 H1-0 H2AJ H3-3A H4C16 HAPSTR1 HAUS3 HAUS4 HAX1 HCFC1R1 HCN4 HDAC1 HDAC5 HDDC3 HEATR5B HELZ2 HERC4 HES1 HES3 HEXIM2 HEY2 HIPK3 HIVEP1 HK1 HLCS HLTF HMGN2 HMOX1 HNRNPA1 HNRNPA1L2 HNRNPAB HNRNPC HNRNPF HNRNPH1 HNRNPU HOMEZ HPS1 HROB HS3ST2 HS3ST5 HSD17B4 HSPA2 HSPA5 HSPA9 HSPB8 HTATIP2 HTR1D HTR3A HTR7 ICMT ID2 ID3 IDO1 IER2 IER5 IFFO1 IFI30 IFIT5 IFNLR1 IFRD1 IFT56 IGDCC3 IGF2BP1 IGFBP2 IGFBP6 IGFLR1 IGLON5 IGSF21 IGSF8 IL17RA IL32 IL6R IMP3 IMP4 INF2 ING4 INHBE INO80D INPP5A INPP5F INPP5J INPPL1 IPO4 IPO5 IPO7 IQCC IQCE IQGAP2 IRF1 IRF2 IRS1 IRX2 ISG20L2 ISYNA1 ITGA1 ITGA2 ITGA4 ITGA5 ITGA7 ITLN2 ITSN1 ITSN2 IWS1 JAK1 JAKMIP2 JMJD4 JUND KARS1 KAT8 KBTBD4 KCNG1 KCNK1 KCTD1 KCTD11 KCTD15 KCTD2 KDELR1 KDM3B KDM4C KHDC1 KIAA0040 KIAA0930 KIAA1671 KIAA2013 KIF1A KIF20B KIF26A KIF2C KIFC2 KLC1 KLF12 KLF13 KLF16 KLF7 KLHDC10 KLHL5 KLKB1 KLRG1 KMT2D KPNA4 KPNA6 KPNB1 KREMEN2 KRR1 KRTCAP2 L1TD1 L3MBTL2 LAD1 LAMA5 LAMTOR1 LARP1 LARP1B LCK LDB2 LDLR LDLRAD3 LETM1 LFNG LIG3 LIMCH1 LIME1 LIMK2 LIN37 LIN7A LIN7B LIPG LMBR1L LMNB1 LMO7 LMTK3 LRIG1 LRIG2 LRP10 LRP8 LRR1 LRRC14 LRRC2 LRRC8A LRRC8B LRTOMT LSM6 LTBP1 LTBP4 LTV1 LURAP1 LY6E LYNX1 LYSMD1 LZTS1 LZTS2 M6PR MAB21L4 MAFK MAGOH MAML1 MAN2C1 MAP2 MAP2K6 MAP3K12 MAP3K2 MAP4K2 MAP6 MAPK1 MAPK8 MARCHF5 MARCKS MARCKSL1 MARK2 MARVELD3 MATCAP1 MAU2 MBOAT1 MBP MCAM MCL1 MCM10 MCM5 MCOLN1 MDFIC MDN1 MDP1 MED12L MED18 MED19 MEF2B MEF2D MEGF8 MELK MEN1 MEPCE METAP1 METTL17 METTL22 METTL25 METTL25B METTL3 MFAP5 MFGE8 MFN2 MGA MGAT1 MGAT2 MGAT4B MGAT5 MICAL3 MIDN MIER2 MIF MIIP MKNK2 MKRN1 MLLT10 MLPH MMP11 MMP14 MMP15 MMP16 MMP17 MMP25 MNAT1 MOCS3 MORC2 MPND MPV17L2 MPZL1 MRAP2 MRC2 MRPL19 MRPL23 MRPL24 MRPL28 MRPL34 MRPL37 MRPL40 MRPL43 MRPL48 MRPL52 MRPL55 MRPS10 MRPS31 MRPS5 MRS2 MTCH2 MTF2 MTFP1 MTFR1 MTFR1L MTHFD1 MTMR12 MTO1 MVD MXI1 MYADM MYB MYC MYCBP2 MYCN MYH14 MYL9 MYLIP MYLK MYO1E MYOF MYOZ1 MYOZ3 MYSM1 MZT2B N4BP2L2 NAA15 NAA38 NAA40 NAB1 NAB2 NACC1 NACC2 NAGLU NALF1 NAPB NAT9 NAV1 NAV2 NBEA NCAPD3 NCOA1 NCOA2 NCOA7 NDRG2 NDST1 NDUFA13 NDUFAF2 NDUFAF7 NDUFC1 NDUFS1 NDUFS3 NDUFS5 NDUFV3 NEDD4L NES NEURL4 NFATC2IP NFE2L1 NFKB2 NFRKB NGEF NGLY1 NHERF1 NHP2 NHSL1 NHSL3 NIPAL3 NKAIN1 NLE1 NLGN4X NME4 NOA1 NOL11 NOL9 NOP2 NOTCH1 NPEPPS NPIPB5 NPPB NPR2 NPRL2 NPTX1 NQO2 NR2F6 NR3C1 NRCAM NRP2 NRSN2 NSD1 NSMCE4A NTMT1 NTS NUAK1 NUAK2 NUCLEOLIN NUDCD1 NUDT22 NUMA1 NUP188 NUP205 NYAP1 OBSL1 OLFM1 OPA3 ORMDL2 OSBPL3 OSBPL6 OSBPL7 OSBPL9 OTUB1 OTUD1 OTUD3 OXA1L OXSM P2RX4 PAAF1 PABIR1 PABPN1 PACSIN2 PAFAH1B3 PALLD PAM PAN3 PANK1 PANK4 PAPLN PAPSS2 PAQR4 PAQR7 PATZ1 PAXIP1 PAXX PBXIP1 PCBP2 PCCA PCDH1 PCDH7 PCDHGC3 PCOLCE2 PDCD6 PDE6D PDE7A PDGFB PDLIM1 PDLIM7 PDS5B PDZD8 PEA15 PEBP1 PEDS1 PEF1 PELO PEX26 PFAS PFKM PGAP3 PGAP6 PGGT1B PGM1 PHACTR2 PHC1 PHC2 PHF14 PHF19 PHF3 PHF5A PHKG2 PHLDA2 PHLPP2 PHPT1 PHYH PHYHD1 PHYKPL PIF1 PIGB PIGL PIGM PIGP PIH1D1 PIK3R1 PIK3R2 PIK3R3 PIK3R4 PIM1 PINK1 PIP5KL1 PKMYT1 PKNOX1 PKP4 PLA2G3 PLA2G7 PLAU PLBD1 PLCB3 PLCD3 PLD3 PLEKHB1 PLEKHG4 PLEKHG4B PLEKHG5 PLEKHH3 PLEKHO2 PLK3 PLK4 PLOD1 PLOD3 PLSCR1 PLXNB1 PMAIP1 PMEL PMM2 PNKD PNMA1 PNMA2 PNMT PNPLA6 POC1A PODXL POLDIP3 POLE2 POLE4 POLL POLR1C POLR2B POLR2E POLR2K POMGNT1 POMT2 POP7 PPFIA3 PPIL1 PPIL4 PPM1B PPM1F PPM1L PPM1N PPP1R12C PPP1R14B PPP1R16A PPP1R16B PPP1R35 PPP1R9A PPP2R2A PRADC1 PRC1 PRDM10 PRDM4 PRDX5 PREX1 PRICKLE1 PRKACB PRKAG1 PRKAR1B PRKD3 PRKX PRMT3 PRMT5 PRP4K PRPF18 PRR13 PRR5L PRR7 PRRC2B PRRX2 PRSS8 PRX PRXL2A PRXL2B PSEN1 PSENEN PSMB2 PSMB5 PSMC3 PSMD14 PSMD2 PSMD5 PSMD6 PSMD9 PTAR1 PTEN PTER PTGR1 PTMA PTP4A3 PTPDC1 PTPN18 PTPN9 PTPRS PTRH1 PUM1 PWP1 PWWP2A PXDN PXN PYCR3 PYGM PYGO2 QPCT QRSL1 R3HDM2 RAB11FIP3 RAB11FIP5 RAB12 RAB17 RAB19 RAB2A RAB2B RAB35 RAB38 RAB5B RAB6A RABEP2 RABL6 RAD50 RAD51D RAD54L RAMP2 RAN RANBP17 RANGAP1 RAP1GAP2 RAP2A RAP2B RAPGEF1 RAPGEF2 RAPGEF5 RARG RASA3 RASGEF1A RASGRF2 RASGRP2 RASIP1 RBCK1 RBM22 RBM23 RBM28 RBPJ RBPMS2 RBX1 RC3H1 RCAN3 RCC2 RCCD1 RCN1 RCN2 RCOR1 RCOR2 RECQL4 REEP2 REEP3 REPIN1 RESF1 REST RETREG3 RETSAT REXO1 REXO2 RFC3 RFFL RGS12 RGS2 RHBDD1 RHEBL1 RHOB RHOBTB2 RHOF RIMKLB RIN1 RIPK1 RMND1 RMND5B RND1 RNF14 RNF144B RNF145 RNF166 RNF168 RNF175 RNF185 RNF19A RNF215 RNF220 RNF26 RNF38 RNF40 RNF44 RNF8 ROR1 RORA RORB RPL10A RPL11 RPL13A RPL17 RPL17-C18orf32 RPL22 RPL35 RPL36AL RPL4 RPLP0 RPN1 RPP25L RPP30 RPS21 RPS26 RPS29 RPS6KA1 RPS6KB2 RPS8 RPTOR RPUSD2 RRP15 RSL24D1 RTEL1 RTKN RTN2 RTN4IP1 RTN4RL2 RUFY1 RUNDC3A RWDD1 S100A10 S100A11 S100PBP SACK1F SACM1L SAE1 SALL1 SALL2 SAMD15 SAMD4A SAR1B SARNP SATB1 SBNO2 SCAND1 SCAPER SCGB3A2 SCHIP1 SCNM1 SCPEP1 SCYL1 SDCBP2 SDE2 SDHA SEC14L2 SEC24A SEC24C SEC24D SEL1L SEMA3F SEMA4C SEMA6B SENP1 SEPHS1 SEPTIN3 SERHL2 SERPINB1 SERPINB6 SERPINB9 SERPINE1 SERPING1 SERPINH1 SERTAD1 SERTAD3 SESN2 SF1 SF3B3 SFR1 SFRP2 SFT2D3 SFXN2 SFXN3 SFXN5 SGSM2 SH2B1 SH2D3A SH2D3C SH3BGRL3 SH3BP2 SH3GL1 SHC1 SHC2 SHISA4 SHISA5 SHKBP1 SIN3A SIPA1L1 SIPA1L2 SIRAL2 SIRT1 SIVA1 SIX4 SKAP2 SLAIN1 SLC12A9 SLC16A1 SLC16A5 SLC18A2 SLC19A1 SLC1A3 SLC1A5 SLC22A17 SLC22A23 SLC25A15 SLC25A40 SLC2A1 SLC2A11 SLC2A4RG SLC33A2 SLC35F1 SLC35F6 SLC37A3 SLC38A10 SLC38A12 SLC38A9 SLC43A1 SLC43A2 SLC43A3 SLC45A3 SLC45A4 SLC4A3 SLC4A5 SLC4A7 SLC61A1 SLC6A6 SLC6A9 SLC7A5 SLC7A7 SLC7A8 SLC8B1 SLFN5 SLMAP SMAD3 SMARCA4 SMARCB1 SMC5 SMIM12 SMIM20 SMIM3 SMPD4 SMTN SMUG1 SMYD2 SMYD5 SNAI3 SNAP47 SNAPC5 SNF8 SNPH SNRNP40 SNTG2 SNUPN SNX11 SNX21 SNX33 SORBS1 SOX11 SOX12 SOX13 SOX21 SP3 SPAG1 SPARC SPART SPC24 SPECC1 SPEN SPIN1 SPINDOC SPNS1 SPOCD1 SPP1 SPR SPRED1 SPRTN SPRY1 SPRY2 SPRY4 SPRYD3 SPTBN1 SPTSSB SQSTM1 SRC SRCAP SRD5A3 SREK1 SRPK2 SRRM1 SRRT SRSF5 SSBP4 ST13 ST14 ST3GAL2 STAMBP STAP2 STAT6 STC1 STK11 STK11IP STK17B STK32C STMN1 STMN3 STOM STON1 STON2 STPG1 STRA6 STT3A STX10 STX2 STX6 SUGP1 SULT1A1 SUOX SUPT16H SUPV3L1 SWAP70 SYNDIG1 SYTL1 TAC3 TADA2A TAF12 TALDO1 TANGO6 TANK TARBP2 TARS2 TBC1D10A TBC1D10B TBC1D19 TBC1D20 TBC1D22B TBC1D9B TBKBP1 TCEA1 TCF7L2 TDRD3 TEAD3 TEF TENM3 TENT5B TERF1 TERF2IP TET3 TFAP4 TFCP2L1 TFRC TGIF1 TGOLN2 THOC3 THOC6 THOC7 THY1 THYN1 TIAL1 TIGD5 TIMM10 TJAP1 TLE3 TLN1 TM4SF18 TM9SF1 TM9SF4 TMA7 TMBIM1 TMCC2 TMED8 TMEM106C TMEM107 TMEM115 TMEM120B TMEM129 TMEM132B TMEM140 TMEM143 TMEM147 TMEM160 TMEM161A TMEM167A TMEM170A TMEM18 TMEM184B TMEM186 TMEM198 TMEM208 TMEM209 TMEM222 TMEM231 TMEM234 TMEM250 TMEM258 TMEM53 TMEM80 TMEM88 TMEM8B TMEM92 TMTC1 TMUB2 TMX2 TNFRSF12A TNFRSF25 TNFSF11 TNIP2 TNNC2 TNNI3 TNNT1 TNNT2 TNRC18 TNRC6C TOB2 TOM1 TOP3B TOR2A TOX4 TP53I11 TP53I3 TPBG TPCN1 TPD52L2 TPGS1 TPM2 TRAF2 TRAF6 TRAM1 TRIB3 TRIM13 TRIM16 TRIM2 TRIM36 TRIM4 TRIM41 TRIM46 TRIM56 TRIM71 TRIM8 TRIP10 TRIP6 TRMT1 TRMT112 TRMT61A TRNP1 TROAP TRPM3 TRPM4 TRPT1 TSC22D4 TSHZ3 TSN TSNARE1 TSNAX TSPAN14 TSPAN15 TSPAN18 TSPAN3 TSPYL1 TSPYL4 TSR1 TSR3 TSTD1 TTBK2 TTC1 TTC19 TTC3 TTC39A TTC4 TTC9 TTC9C TTK TTLL1 TTLL5 TTLL7 TTYH3 TUBA1A TUBA1B TUBA1C TUBB6 TUBG1 TUBG2 TUFM TULP4 TXLNA U2AF1L4 UBAC1 UBE2G1 UBE2L6 UBE2Z UBLCP1 UBN2 UBR5 UBTF UBXN1 UCHL1 UCMA UCP2 UFSP1 UIMC1 UNC13A UNC45A UNKL UQCC4 URM1 USB1 USE1 USP18 USP28 USP54 USP7 USP8 VANGL2 VASH2 VASP VCAN VDAC2 VEGFB VGF VIL1 VMA22 VPS26B VPS33B VSIG10 VWA8 WBP11 WBP4 WDR19 WDR33 WDR36 WDR5 WDR53 WDR54 WDTC1 WEE1 WRAP73 WSB2 WSCD1 WWC1 XBP1 XRCC4 XTBD1 YARS1 YARS2 YBX2 YIF1A YIPF2 YWHAZ ZBTB1 ZBTB17 ZBTB18 ZBTB2 ZBTB25 ZBTB3 ZBTB37 ZBTB38 ZBTB39 ZBTB44 ZBTB46 ZBTB7B ZBTB8B ZC3H18 ZC3H4 ZC3H7B ZC3HC1 ZCCHC17 ZDHHC13 ZDHHC14 ZDHHC5 ZFAT ZFP62 ZFTA ZFTRAF1 ZGPAT ZHX2 ZIC2 ZIC5 ZMIZ1 ZMYND8 ZNF114 ZNF135 ZNF212 ZNF219 ZNF239 ZNF274 ZNF277 ZNF281 ZNF282 ZNF318 ZNF329 ZNF346 ZNF358 ZNF398 ZNF425 ZNF48 ZNF483 ZNF485 ZNF514 ZNF524 ZNF526 ZNF544 ZNF557 ZNF577 ZNF579 ZNF613 ZNF623 ZNF629 ZNF649 ZNF689 ZNF70 ZNF740 ZNF775 ZNF784 ZNF785 ZNF786 ZNF827 ZNF830 ZNG1F ZNRF3 ZRANB1 ZSCAN18 ZSWIM1 ZSWIM3 ZSWIM4 ZSWIM7 ZW10 ZWILCH
Column: media-2.xlsx-12hrs_E-P-IN-Gene

Paper: PMC11142193 (part 2 of 5)
